Source: Rummagene, which extracts columns of genes from supplementary tables. Genes are given as human symbols even where the study used another organism, and not in the table's order.

Genes (75): ABCB1, AK5, ALDH1A3, ANK3, ATM, BNC1, BOLL, CCDC8, CD44, CDKN1A, CLDN1, CLDN11, CLDN18, CLDN23, CLDN3, CLDN4, CLDN5, CLDN6, CLDN7, CLDN9, CMTM8, COL14A1, CSNK1A1, DAPK1, DGKI, DLC1, DSP, FBN2, GALNT9, GATA5, GREM1, HK2, HOXB13, HOXD10, HOXD3, ICAM5, IGFBP3, KLHL35, KRT18, KRT19, KRT28, KRT7, KRT72, KRT81, KRT83, KRT85, KRT86, MMP2, MST1R, NRCAM, OCLN, PBRM1, PCDH8, PENK, PNN, POPDC1, PTEN, PYCARD, QPCT, RBP1, SDHD, SFRP2, STAT3, SULF2, TFAP2A, TJP1, TMEFF2, TNFRSF10C, TNFRSF10D, TSC1, TSPAN13, TSPAN4, UCHL1, WIF1, ZNF808
Column: 13148_2015_89_MOESM4_ESM.xlsx-Meth_Summary1-Unnamed_1

Genes (72): ABCB1, AK5, ALDH1A3, ANK3, ATM, BNC1, BOLL, CCDC8, CD44, CLDN1, CLDN11, CLDN18, CLDN23, CLDN3, CLDN4, CLDN5, CLDN6, CLDN7, CLDN9, CMTM8, COL14A1, CSNK1A1, DAPK1, DGKI, DLC1, DSP, FBN2, FBXL14, GALNT9, GATA5, GREM1, HK2, HOXB13, HOXD10, HOXD3, ICAM5, KLHL35, KRT18, KRT19, KRT28, KRT7, KRT72, KRT81, KRT83, KRT85, KRT86, MMP2, MST1R, NRCAM, OCLN, PBRM1, PCDH8, PENK, PNN, POPDC1, PTEN, PYCARD, QPCT, RBP1, SDHD, SFRP2, STAT3, SULF2, TFAP2A, TJP1, TNFRSF10C, TNFRSF10D, TSC1, TSPAN13, TSPAN4, WIF1, ZNF808
Column: 13148_2015_89_MOESM6_ESM.docx-0-Gene_symbol

Paper: PMC4457099
